Paper: PMC3644282 (part 8 of 13)
Gene lists read by software from the paper's tables and supplementary files (Rummagene). Names were converted to human gene symbols, whatever the organism studied; row order is not kept.

Column: 1471-2164-14-110-S3.xls-Contextual_Gene_Set_Ref_Can-Unnamed_248
Caption: to immune systems, as the 10 most statistically significant annotations are listed in Table **3**  Additional file 3supplementary_data.xls, 3406K  Click here for file
Genes (41): AMOT, ATOSB, ATP2B4, AURKB, BARHL2, BSND, CCDC90B, CCPG1, CEP83, CRYBA1, CS, CYP2D7, DNAJC19, EN2, GSTA4, HADHB, HSD17B13, MAGEB6, NPTXR, NT5DC1, OR5P2, PARP1, PCNT, PPM1H, PRM2, PRRC2A, RFX1, RNF135, SASH3, SEMG2, SLC23A1, SLC7A13, SRPRA, SVEP1, TMEM260, TNNT2, UBE2Q1, USP26, YWHAH, ZNF263, ZZZ3

Column: 1471-2164-14-110-S3.xls-Contextual_Gene_Set_Ref_Can-Unnamed_249
Caption: to immune systems, as the 10 most statistically significant annotations are listed in Table **3**  Additional file 3supplementary_data.xls, 3406K  Click here for file
Genes (36): ACTR1B, ASIP, ASXL1, B4GALT4, CCPG1, CDK14, CDX4, CERCAM, CHST8, CNOT2, COL24A1, CREM, DMKN, DMTN, DOCK5, EBPL, FASLG, FOXP2, GALK2, GPRC5B, GUCD1, H2AC6, HOXC6, IL24, NARS1, OVOL1, PAX6, PFDN5, PIGX, PRDM5, PRPS1, RAB37, SEPSECS, SLC23A2, TNFRSF4, UTRN

Column: 1471-2164-14-110-S3.xls-Contextual_Gene_Set_Ref_Can-Unnamed_250
Caption: to immune systems, as the 10 most statistically significant annotations are listed in Table **3**  Additional file 3supplementary_data.xls, 3406K  Click here for file
Genes (36): ACVR1C, ARPP21, CALN1, CCNA2, CD276, CENPE, COL8A1, DIPK2B, DPEP3, ECM2, ESYT1, GAS2L1, H2AJ, HEY1, HMGN4, IFNA6, IKZF5, IL38, KHDC1, MMADHC, MRPS25, MTREX, NME1, NNT, PGM2, PHF8, PPP1R26, RHOC, RPL6, RTL8C, SLC35F5, SLC36A4, SOAT2, TBATA, VPS45, WFIKKN2

Column: 1471-2164-14-110-S3.xls-Contextual_Gene_Set_Ref_Can-Unnamed_251
Caption: to immune systems, as the 10 most statistically significant annotations are listed in Table **3**  Additional file 3supplementary_data.xls, 3406K  Click here for file
Genes (38): ADARB2, ADH5, AKAP9, CALCOCO2, CDH9, CRYBA4, DFFB, EIF4A2, ELOVL3, FBXL5, FOXP4, GPR21, GTF2A2, HAP1, HCAR1, HCLS1, HIBADH, IFNA4, KIAA0513, KRT3, MAG, MFN1, MKNK2, NGFR, NOLC1, NUBPL, PPP1R26, PRTN3, S1PR2, SGPP2, SH3BGRL, SMUG1, STK17A, TAS1R1, TATDN1, TCTN3, TRIM11, TRPV4

Column: 1471-2164-14-110-S3.xls-Contextual_Gene_Set_Ref_Can-Unnamed_252
Caption: to immune systems, as the 10 most statistically significant annotations are listed in Table **3**  Additional file 3supplementary_data.xls, 3406K  Click here for file
Genes (37): AHCTF1, ATP6V1G3, BTLA, CCPG1, CDK5RAP2, CDK9, CGB2, DPAGT1, FAM120C, FAM174A, FGD1, GABARAPL1, HYAL3, IL36B, KCNG1, LHX5, LIN9, LYZL4, MED31, MRPS9, PCNX3, PLCXD1, POU4F3, PPP2CA, PSME4, RABGAP1L, RBM5, SEMA3F, SLC19A1, SPAG1, SPATA25, TNFAIP1, TOX4, TSLP, TTC33, UBTD1, WDR41

Column: 1471-2164-14-110-S3.xls-Contextual_Gene_Set_Ref_Can-Unnamed_253
Caption: to immune systems, as the 10 most statistically significant annotations are listed in Table **3**  Additional file 3supplementary_data.xls, 3406K  Click here for file
Genes (36): ALPK1, ARFGAP1, CCHCR1, CCPG1, CHMP4C, COPZ2, DUX1, ENTREP3, GFUS, GPR45, H3C8, HS6ST1, IFIT5, INSRR, LAD1, LCE3E, MAGED1, MFSD1, MGAT2, MYBL1, NEDD9, OR1E2, OR51A2, OR51L1, OTOR, PDLIM2, POLE2, RDH8, RFFL, SEMG2, SH2B3, SLC35D2, SNRPG, SPN, TMEM184B, YTHDF1

Column: 1471-2164-14-110-S3.xls-Contextual_Gene_Set_Ref_Can-Unnamed_254
Caption: to immune systems, as the 10 most statistically significant annotations are listed in Table **3**  Additional file 3supplementary_data.xls, 3406K  Click here for file
Genes (38): ADH5, ANGPT4, ATOSB, CAPS2, CENPI, CIP2A, DAB1, DLGAP1, DYNC1I2, FAM216A, FOXP2, GALNT15, HOXC12, KRT31, MC3R, MIS12, NFYA, NKX2-8, OPTC, OPTN, OR1L1, OR4C16, OR4C46, PCDHB4, PCMT1, PDGFB, PHF6, PPP1CB, RAPGEF1, RASGRF1, RNASEH2C, RNF39, RPS6KA4, RUVBL1, SLC25A2, TBX5, TUSC3, ZNF24

Column: 1471-2164-14-110-S3.xls-Contextual_Gene_Set_Ref_Can-Unnamed_255
Caption: to immune systems, as the 10 most statistically significant annotations are listed in Table **3**  Additional file 3supplementary_data.xls, 3406K  Click here for file
Genes (37): A4GALT, ATXN7, AZU1, BHLHA15, BLTP3A, CBLN4, CCPG1, CDK5R1, DMKN, DRC10, DYNC1LI2, EPHA6, EPHX4, ESYT1, FAABTP, GALNT10, GDI2, HNRNPR, IFNA17, NUDT15, OPLAH, OR2W3, PIK3CG, POM121, POU6F1, PPFIA1, PRPSAP2, RTF2, SLC39A2, SPNS1, TMC4, TMEM8B, VPS18, WDFY1, WFDC6, WNT4, ZBTB24

Column: 1471-2164-14-110-S3.xls-Contextual_Gene_Set_TCGA-GBM-PRSS22
Caption: to immune systems, as the 10 most statistically significant annotations are listed in Table **3**  Additional file 3supplementary_data.xls, 3406K  Click here for file
Genes (218): ABCG8, ACOT6, ADGRV1, AFG2B, AIFM1, ANKDD1A, ANKRD13B, ANKRD36, AP2A2, AP5M1, ASIC1, ASNSD1, ASTN2, ATP6V1E2, ATRNL1, BLTP2, BNIP1, BRMS1L, C18orf54, C1QBP, CADM4, CAMK2D, CASS4, CCKAR, CD276, CDC26, CDHR5, CDT1, CEP350, CFHR5, CGRRF1, CHD8, CHST7, CIMAP1D, CLBA1, CLEC4M, COL1A2, COMP, CRELD2, CRNKL1, CSHL1, CSTF2, CYLC2, DAP, DDB1, DDIT4L, DECR1, DERL2, DGKQ, DIMT1, DLGAP4, DMPK, DNASE2, DOK1, DPH6, DRAP1, DRG2, DTWD2, DUSP8, EIF1, ENG, EP300, EPAS1, EQTN, EVC, FAM167B, FARS2, FASTKD3, FERRY3, FNDC3B, FOXA2, FRS3, GATA1, GDPD5, GFOD1, GINS2, GNA11, GP1BA, GPHB5, GPR137C, GRB2, GYPA, H4C13, HIC2, HNRNPD, HUS1, ICAM1, ICE1, IFRD2, IFT172, IL2RG, INTS7, IPO7, KCNIP3, KIAA1586, KIR2DL2, KISS1R, KTN1, LPA, LRP6, LRSAM1, LTBP2, LTBP4, MAN1A1, MAN2A1, MAP3K8, MAPK10, MAST4, MATCAP2, MED24, MEX3B, MGAT4C, MIER1, MOSPD1, MPG, MYCN, MYOM2, NAT10, NDUFA3, NDUFS4, NEK9, NSUN4, NTSR2, OR1G1, OR51B4, OR7A17, OR8B4, OR9G1, PCGF3, PDCD4, PDE4C, PDGFRL, PGR, PHF20L1, PLEC, PLPBP, POLG, POP4, PPP1R36, PRC1, PRODH, PROKR1, PRPF8, PRSS21, PRSS22, PRSS38, PSD4, PSMD10, PTP4A2, RAB33B, RAB40B, RAB5A, RBBP7, RBFOX1, RFC4, RIBC1, RNASEL, RNGTT, RXFP3, SAMHD1, SAR1A, SCD5, SCUBE1, SCYL3, SDC2, SDHB, SEC14L2, SEPHS1, SH3GL3, SLC10A5, SLC18A1, SLC25A24, SLC25A46, SLC44A4, SLCO2B1, SMC6, SNTG2, SNX24, SOCS3, SPIN3, SSBP2, SSX2, STH, STK25, TASOR2, TBATA, TBC1D12, TBX10, TDRD9, TEDC2, TEDDM1, TGFBR2, TMEM125, TMEM139, TMEM176B, TNKS2, TRMT10C, TUBGCP3, TXNRD1, UBALD1, UBE2Q2, UGT2B15, UNC50, USP6NL, VKORC1L1, WBP1L, WDR38, WNK1, ZCCHC17, ZG16, ZHX2, ZHX3, ZMAT5, ZNF280A, ZNF280C, ZNF341, ZNF43, ZNF430

Column: 1471-2164-14-110-S3.xls-Contextual_Gene_Set_TCGA-GBM-C20orf59
Caption: to immune systems, as the 10 most statistically significant annotations are listed in Table **3**  Additional file 3supplementary_data.xls, 3406K  Click here for file
Genes (219): ACAP1, ADGRL1, AGL, ANAPC7, ANKDD1A, ANKRD36, ANKRD42, AP1M1, AP2B1, APOF, ASTN2, B3GNT3, BAIAP3, BCAM, BCL2L15, BCL3, BIN3, BLTP2, BMP3, BNIPL, BOD1L2, BUB1, C1QBP, C5AR1, CAB39, CACNA1E, CASP8AP2, CASS4, CBR1, CCNB2, CCS, CDC50A, CDC5L, CDT1, CEP97, CFAP126, CHMP7, CHST14, CMA1, COMMD10, CPAP, CSDE1, CSK, DDB1, DDC, DDIT3, DDIT4L, DIMT1, DNAH2, DNAI7, DPPA5, DRG2, DUSP8, EEF2, EIF1, EIF4E, EPC1, EPM2A, EXOC3L2, F5, FAM13A, FASTKD1, FBXO17, FCGR3A, FGF10, FNDC1, FNDC3B, FOXE1, FPR2, GABBR1, GADD45G, GASK1B, GBP7, GDPD5, GFOD1, GNA11, GNAI3, GPHB5, GPR15LG, GRIK3, GRN, GRPEL2, GTPBP1, H4C13, HCN4, HFE, HIKESHI, HLTF, HNRNPD, HUS1, IFT74, IGSF11, IL22, IMPACT, INTS7, IQGAP1, IRX3, ITIH3, KIAA1586, KIF4A, KLHL20, KLK4, KRT37, KRT4, LDHAL6B, LHB, LRCH3, LRSAM1, LTBP2, LTBP4, LZTR1, MAB21L3, MFN2, MOBP, MRPL4, MRPL9, MTO1, MYCN, MYH6, NBEAL2, NCLN, NDRG1, NDUFAB1, NECTIN4, NPFFR2, NSUN4, OR10G3, OR1L4, OR1L6, OR52D1, OR7A17, OR8J3, OR9G1, P2RX1, PASK, PCNP, PCP4, PGR, PLAGL2, PLCXD3, PLD1, PLEKHG6, PLPBP, POLD4, POLR3E, POU3F1, PPP1R17, PRDM15, PRKCSH, PRKD3, PRSS22, PRSS38, PRSS55, PSD4, PTRH2, RAB33B, RALGAPA2, RALGPS1, RDH16, RFC4, RHAG, RICTOR, RPN2, RPS6KL1, RSPH14, RTKN2, S100A16, SACK1H, SALL1, SDC2, SEMA6D, SEPHS1, SERP1, SLC12A2, SLC14A2, SLC25A5, SLC32A1, SLC35A1, SLC36A3, SLC5A9, SLC68A1, SMC6, SOX21, SPTAN1, SPTBN2, STEEP1, STH, STYXL1, SURF1, SYT11, TAS2R4, TBX10, TDP2, TEKT3, TERF1, TFR2, TIPIN, TMC7, TMEM52B, TMEM63A, TMPRSS3, TRAF7, TTC9B, UBC, UBE2A, UBE2J1, UGT2B15, UTS2, UTS2R, UTY, WDFY1, WDFY4, WNT11, ZEB1, ZFP37, ZG16, ZNF280D, ZNF479, ZNF638

Column: 1471-2164-14-110-S3.xls-Contextual_Gene_Set_TCGA-GBM-OVOL2
Caption: to immune systems, as the 10 most statistically significant annotations are listed in Table **3**  Additional file 3supplementary_data.xls, 3406K  Click here for file
Genes (211): ABL1, ADAR, AGL, AGO2, AIF1, AKT1, APOF, ARHGEF19, ARMCX3, ARPC1B, ART4, ARVCF, ASNSD1, ATP8B4, BAIAP3, BBS1, BIRC5, BLCAP, BNC2, BNIP1, BNIPL, C1GALT1, C1orf210, C6orf141, C7, CACNA1E, CALHM3, CAMK2D, CCDC183, CD99L2, CDT1, CERS2, CFAP157, CHD8, CHST6, CIAO1, CLDN19, CLDN3, CNDP1, COQ10B, CRELD2, CRNKL1, CRYGC, CSNK1G3, CYSLTR1, DCST2, DCT, DENND1C, DEPDC7, DIAPH1, DNTTIP2, DPPA4, DPY19L2, DRAP1, DRD3, DRG2, DSE, DYNLT5, DZIP3, EEF1A2, EEF1AKMT3, EID2, EIF1, EIF3L, EPM2A, FANCD2, FASTK, FGL2, FIGNL1, FKBP2, FNDC3B, FOLR2, GALR3, GAN, GATA1, GBP7, GFOD1, GLYCTK, GNA11, GNB3, GPHB5, GPRASP3, GRAMD1C, GRPEL2, HFE, HNRNPA1, HNRNPA3, HSD17B13, IL2RG, IL7, INTS6L, INTS7, JDP2, KCNJ14, KDM6B, KIAA1586, KIF26A, KLF12, KLHL20, KLHL23, KRT15, KRT6C, KRTAP5-9, KRTAP9-3, KTN1, LDLR, MAN1A1, MAP1LC3C, MAST1, MBD3L1, MECOM, MEX3B, MIMS1, MINPP1, MIPOL1, MKI67, MPG, MRPL4, MTF1, NAGPA, NAT10, NDP, NEUROD4, NMRK2, NSUN4, NUCLEOLIN, NUDT12, NUP85, NUS1, OPHN1, OR10A2, OR10A7, OR10T2, OR1B1, OR4C3, OR51B4, OR9G1, OSER1, PABPC3, PARD6G, PDCD4, PELO, PES1, PHETA1, PIEZO1, POP4, POU2F1, PPP2R2C, PROKR1, PRSS22, PRSS38, PSAT1, PSMD10, PTP4A2, RAB11FIP4, RAB33B, RAB3GAP1, RAPGEF1, RBBP7, RC3H2, RHAG, RIN3, S100A12, SCRIB, SERP1, SH3GL3, SLA, SLC5A10, SLC6A8, SMARCC2, SMC6, STEEP1, STH, STRN4, SUPT6H, SYT11, TADA3, TCEA3, TERF1, TFR2, TGFBR2, TMEM14B, TMEM54, TMEM63A, TNFAIP3, TNFRSF1B, TOB2, TOMM22, TPCN1, TPT1, TRAIP, TRMT10C, TRNAU1AP, TRPA1, TXNDC15, UBAC1, UBE2J1, ULBP2, UNC93A, USP49, UTS2, WBP1, ZBTB7C, ZFP42, ZFP69, ZFR, ZG16, ZNF141, ZNF17, ZNF654, ZSCAN10

Column: 1471-2164-14-110-S3.xls-Contextual_Gene_Set_TCGA-GBM-TMEM40
Caption: to immune systems, as the 10 most statistically significant annotations are listed in Table **3**  Additional file 3supplementary_data.xls, 3406K  Click here for file
Genes (199): A1CF, ABCA9, ABHD5, AFDN, AGAP4, AGXT, ANKRD36, APOF, AQP10, ARRDC1, ARSJ, ART5, ASGR2, ASL, ASNSD1, ASTN2, ATP7B, B3GALNT1, BOD1, BRDT, BRMS1L, CAAP1, CACNA1E, CALCR, CAMKV, CASR, CASS4, CCAR1, CDC50A, CDT1, CEP76, CHD1, CHMP7, CHST2, CIAO1, CIMAP1D, CLCA2, CLCN7, CMA1, COL1A2, CORO1B, CRTAC1, CTAG2, CTPS1, DCAKD, DCT, DDIT4L, DNAJA2, DPP3, DPYSL2, DRC7, DSE, DUS3L, DUSP8, EIF3L, EIF4E, ELAVL3, EPC2, ERAL1, FAM24A, FANCD2, FASTKD1, FCHSD1, FGD3, FKBP2, FNDC3B, FOXN3, FOXS1, GADD45G, GALNS, GASK1B, GATA1, GGT7, GNB3, GPR146, GPR19, GRIK3, HCN4, HIKESHI, HJV, HSPB1, HTT, HYOU1, IFT22, IL2RG, IL7, INPP5E, ITIH3, KDM6B, KIAA1586, KIF22, KIR3DL1, KRTAP7-1, LAD1, LIN28B, LRATD1, LRRC10, LRRC37B, LYVE1, MAB21L1, MAB21L3, MALT1, MAN1A1, MAP2K2, MDGA1, MPG, MRFAP1, MRPL4, MSH2, MT1G, MTO1, MTR, MTRES1, MYBL2, MYH3, MYO1C, NDP, NDUFA13, NFKBIA, NSUN4, OAZ2, OR2W3, OR4F6, OR8J3, PAGE1, PAK5, PCBP4, PHF20L1, PIK3R3, POLR3E, POU3F2, PPARG, PPIL1, PRDM10, PRKAR2A, PRSS21, RAB33B, RAD9A, RCOR1, RFT1, RFX2, RGS12, RIBC1, RNPEP, ROPN1, RPL4, RPRD1A, RPS3A, RTN4RL2, SAFB2, SCNN1D, SDC2, SDR42E1, SEC24B, SHANK3, SLAMF8, SLC25A34, SLC30A4, SLC5A11, SLCO2B1, SMC6, SMG5, SPATC1L, SRGAP3, SSPN, STARD8, STH, STRA6, SULT2A1, TAF1C, TCEA3, TFR2, TGFBR2, THOC1, THUMPD1, TJP3, TLR9, TMEM175, TMEM40, TMPO, TMPRSS3, TRAIP, TRMT10C, TRPC4AP, UGT2B10, UTS2, UTY, VAMP4, VAT1, YY1AP1, ZCCHC12, ZCWPW1, ZMAT1, ZNF17, ZNF18, ZNF44, ZNF445, ZNF579, ZNF703

Column: 1471-2164-14-110-S3.xls-Contextual_Gene_Set_TCGA-GBM-B3GNT3
Caption: to immune systems, as the 10 most statistically significant annotations are listed in Table **3**  Additional file 3supplementary_data.xls, 3406K  Click here for file
Genes (192): A2ML1, ACOT6, ACTN1, ADAD1, ADAM10, ADGRG3, AGA, AGL, ANGPT4, ANKDD1A, ANKRD36, AP3D1, APOF, ARHGAP5, ARK2C, ARPC1A, ASIC5, ASTN2, BCAM, BCAP31, BCKDK, BCO2, BEND7, BIRC5, BNIP1, BRDT, BRMS1L, BRWD1, BSND, CACNA1E, CACTIN, CAMK2D, CAMKV, CCDC124, CCL19, CCNJ, CDT1, CENPK, CFAP20, CGRRF1, CHMP7, CHST7, CILK1, CLDN3, CNTN2, COPS8, CTDNEP1, CTU1, DAZ2, DCDC1, DCT, DDIT4L, DEDD, DENND3, DLD, DNAH17, DNMT3L, DPP3, DPY19L3, DRG2, DTNA, DYNLT5, EEF2, ELK3, ENOPH1, EPAS1, EPC2, ETFA, EXTL3, FBXL3, FBXO5, FERRY3, FGF10, FOLR2, FUT4, GALNT13, GATA1, GDPD5, GINS4, GMPR2, GPR149, GSTA5, H2AJ, HNRNPA1, HS1BP3, HS2ST1, HTATSF1, HUS1, ICAM3, IL2RG, INA, INTS6L, IQGAP1, ITGA11, ITIH3, JRK, KIAA1614, KLK3, KTN1, LEMD3, LRP6, LRRC18, LRRC23, LTBR, LYPD3, MALT1, MASP2, MED31, MEOX1, MEX3B, MS4A3, MXD3, NDUFB7, NDUFS4, NEFH, NENF, NFAT5, NKTR, NPFFR2, NTF3, NTSR2, NUCLEOLIN, NUP210L, OR51B4, OR6V1, PCDHGB3, PCDHGC4, PGBD3, PGR, PHETA1, PIGT, PKP3, PLA2R1, PLS1, PNISR, POLE3, POLR3E, POP4, POR, PRR30, PRSS21, PRSS22, PRSS38, PXYLP1, R3HDM4, RAB25, RANBP3, RAX2, RCAN3, RFC4, RFTN2, RFX2, RFXAP, RGPD1, RGS18, RHAG, RNF14, RPGRIP1, RPL4, RPS3A, RSPH4A, SCAF8, SCUBE1, SDC2, SLC22A25, SLC36A3, SMPDL3B, SNAPC1, SPTAN1, SPTY2D1, SULT2A1, SUV39H2, TACO1, TAOK3, TCF19, TDRD9, TECTA, TGIF1, TMEM14B, TSPAN2, TULP2, VAC14, VPS4B, WIPF1, ZC3H7A, ZCCHC12, ZNF17, ZNF212, ZNF519, ZNF575, ZNF678, ZNRF3

Column: 1471-2164-14-110-S3.xls-Contextual_Gene_Set_TCGA-GBM-C1orf172
Caption: to immune systems, as the 10 most statistically significant annotations are listed in Table **3**  Additional file 3supplementary_data.xls, 3406K  Click here for file
Genes (197): AADAC, ABL1, ACBD3, ACP2, AGT, AGXT, AIFM1, AMN, AP3D1, AQP10, ASNSD1, ATCAY, ATRNL1, B2M, BAG2, BCAT1, BNIPL, C2CD4B, CACNA1E, CD244, CDCA2, CDT1, CEP350, CHPT1, CLASP1, CMA1, CNGA4, CNTNAP4, CSDE1, CSHL1, CTSS, CTU1, DACT2, DCAF16, DCT, DCUN1D5, DDIT4L, DDX21, DDX54, DLL1, DPYSL2, DTNA, EIF1, ENAM, ETFA, EXTL3, F13B, FAH, FANCB, FBXO5, FMNL1, FOXS1, GFOD1, GGT7, GIGYF2, GIMAP4, GLRA1, GLYR1, GMPR2, GNA11, GNAI3, GPR132, GPR174, GSTA5, HARS2, HAUS8, HNRNPA1, HORMAD2, HSPA13, IDUA, IFNE, IL13RA1, IQGAP1, ITIH3, JCAD, KCND1, KCNE1, KDM1A, KDM4B, KDM8, KRT15, KRT6C, KTN1, LAMTOR5, LMX1A, LRR1, LRRC37A2, LTC4S, MALT1, MAP3K19, MASP2, MAST1, MAU2, MIPOL1, MKI67, MKRN3, MRPL15, MRPL27, MRPL33, MRPL46, MTRES1, MUC5B, MYBL2, MYCN, MYOM3, NCLN, NDRG1, NENF, NTSR2, OR2Z1, OR8B4, OTULINL, PAFAH1B3, PASK, PCSK5, PCSK6, PDCD4, PDE6D, PDK3, PELO, PHF21B, PITX1, PKP3, PLEC, PMEL, POP4, PRKCH, PROKR1, PRSS22, PTPRG, PTRH2, PURG, RAB25, RANBP2, RAP1B, RFX2, RHOBTB1, RICTOR, RNASE9, RNF149, RPL4, RPS14, SCCPDH, SCD5, SCRIB, SCUBE1, SGSM1, SH2D3A, SLC16A9, SMC1A, SNAPC3, SPZ1, SULT2A1, SYNE3, SYT11, TAF1C, TAFA5, TAS2R16, TASOR2, TBATA, TERF1, TGFBR2, TMC4, TMC6, TMEM62, TMPO, TMPRSS13, TMPRSS3, TNIP2, TNKS2, TOGARAM1, TOMM40, TP73, TRMT10C, TSLIG3C, TSPAN9, TTC29, TTC31, UBXN10, VPS52, WBP1, WDFY1, WDR25, WDR53, WFIKKN1, WNT11, XCR1, YY1, YY1AP1, ZBTB7C, ZC3H18, ZFP37, ZHX2, ZNF346, ZNF569, ZNF621, ZSCAN10

Column: 1471-2164-14-110-S3.xls-Contextual_Gene_Set_TCGA-GBM-RHOV
Caption: to immune systems, as the 10 most statistically significant annotations are listed in Table **3**  Additional file 3supplementary_data.xls, 3406K  Click here for file
Genes (179): ABL1, ACE, ADAR, ADGRL1, ADSS1, AGXT, ALDH6A1, AOAH, APOA4, ARRDC1, B3GNT3, BCO2, BHLHA15, BLZF1, CAB39, CALCR, CALHM2, CAPN3, CASP5, CATSPER1, CBR1, CCNE2, CD1C, CD27, CD80, CELF4, CEP350, CHST2, CIB1, CSDE1, CSNK1A1, CTPS1, CYP24A1, DCT, ERN1, FAH, FAM9B, FBXO5, FSCN1, FST, GABBR1, GEMIN8, GIT2, GLOD4, GRPEL2, GSTA5, H4C13, HOXD12, HYOU1, IHO1, IL7, INTS13, KCNG3, KDM1B, KDM6B, KIF1C, KIF22, KLF16, KRT6C, KRTAP13-4, LDLR, LPO, LRP6, LRSAM1, MAN2A1, MAVS, MICOS13, MIXL1, MLYCD, MND1, MORC2, MRPL28, MT1G, MT3, MTFR2, MTR, MYH3, MYO15B, NCAPD3, NDRG1, NENF, NEURL3, NEXMIF, NHERF4, NLRP14, NMRK2, NR2C1, NSUN4, NTSR2, NUP210L, NUSAP1, OR11L1, OR1B1, OR2Z1, PARP15, PCDHGB3, PCNP, PDE4C, PITPNC1, PITX1, PLA2G4A, PLS1, PLS3, PMPCA, PNISR, PNPLA5, PPWD1, PSMC6, PTPN1, RAB11FIP1, RAB3GAP1, RAB40A, RANBP17, RBP5, REC8, RHOG, RIPPLY3, RNF14, ROPN1B, RPL26L1, RPRD1A, RUVBL2, SAFB, SAMHD1, SART1, SCAMP5, SEC16A, SERP1, SERPINB10, SERPINB13, SH2D3A, SH3BP4, SH3GL2, SHE, SIKE1, SLC10A1, SLC25A3, SLC30A4, SMOC1, SPAG1, SPATC1L, SPNS3, SPOCK3, SSB, SSTR3, TASOR2, TBCB, TBL1Y, TCF7L2, TDRD9, TEDC2, THEMIS2, TMEM175, TMEM40, TMIE, TMPRSS3, TMPRSS4, TNK2, TOMM22, TRPC4AP, TSLIG2, TULP2, UBE2W, UPF3A, UQCRC1, VAT1, VSIG2, VWA7, YY1AP1, ZMYND10, ZNF257, ZNF280C, ZNF461, ZNF486, ZNF502, ZNF614, ZNF621, ZNF703, ZSCAN10

Column: 1471-2164-14-110-S3.xls-Contextual_Gene_Set_TCGA-GBM-MYEOV
Caption: to immune systems, as the 10 most statistically significant annotations are listed in Table **3**  Additional file 3supplementary_data.xls, 3406K  Click here for file
Genes (170): ABCA12, ACOT6, ADGRL1, ADH6, AMN, ANAPC13, ANKRD13B, AQP2, ARHGEF11, ARPC1B, ASL, ATP6V1G2, BICRA, BPTF, C6orf141, C7orf25, CAMK2D, CCL15, CD59, CDC25C, CDT1, CEACAM1, CENATAC, CFAP100, CFAP157, CHCHD2, CIMAP1D, CISD2, CLDN11, CMA1, CNTN1, CPAMD8, CRYL1, CYSLTR1, DCAKD, DCLRE1C, DCT, DDC, DDIT4L, DDX21, DNHD1, DNMT3L, DPP3, DSCC1, DUSP23, DZIP3, E2F2, EEF1A2, EIF2B3, EIF3L, EIF4E, ELAVL3, ENOPH1, EPM2A, F5, FAM13A, FBXO42, FGB, FGFR4, GADD45G, GIN1, GPX6, GRAMD1C, HSD11B2, IL15RA, IL7, ING2, KCNK7, KLHL20, KLRG1, KPNA2, KRT15, KRTAP13-4, LACRT, LAGE3, LCE1E, LCT, LDLR, LEMD3, LGR5, LMX1A, LRSAM1, MAB21L3, MACO1, MAGEA12, MALT1, MAN2C1, MAP3K9, MEOX1, MGST1, MIXL1, MMGT1, MOG, MRPL15, MRPL3, MRPL30, MTCL2, MXD3, NCLN, NDUFA11, NLRP10, NPPC, NTHL1, OR2T11, OR2W3, OR52D1, PABPC3, PCSK5, PDE4D, PDPK1, PGBD1, PHLPP1, PIK3C2B, PLEKHG4, POLR3E, POP4, PRDX6, PRODH, PRPF8, PRR30, PSD4, PTGFR, R3HDM4, RBP5, RFC4, RFX2, RNF111, RPP25L, S100A14, SACK1B, SART1, SCRG1, SCRN1, SFXN4, SH2D3A, SH3BP4, SHPRH, SIPA1L1, SLA, SLC17A3, SLC25A11, SLC25A23, SLC31A2, SLC39A8, SLC4A4, SPACA4, STEAP3, SULT2A1, SV2B, SYT11, TAF1C, TFR2, THBS4, TIMCC, TMEM182, TMEM87B, TMPRSS3, TNFSF15, TOMM20L, TTC9B, TTLL5, TXNRD1, UBE2J1, UQCRQ, USP42, VNN2, WAS, YY1, ZC3H18, ZNF33B

Column: 1471-2164-14-110-S3.xls-Contextual_Gene_Set_TCGA-GBM-C17orf55
Caption: to immune systems, as the 10 most statistically significant annotations are listed in Table **3**  Additional file 3supplementary_data.xls, 3406K  Click here for file
Genes (168): AIFM2, ALDH6A1, ANAPC7, ANGPTL4, ANKRD36, APOA5, APOB, ARHGEF18, ASB3, B3GNT3, B3GNT7, BCO2, BHLHE41, BNC2, C22orf15, C6orf141, CAB39, CAMK2N2, CATSPER1, CBLB, CCDC60, CCL26, CHST2, CLDN3, CLDN4, CNIH1, CRK, CSHL1, CTAGE4, CYP24A1, DACT2, DOK2, DPPA5, DR1, DROSHA, DTNA, DUSP8, EIF2AK2, ESRRB, F11, FAM13A, FANCI, FBXO17, FEZ2, FOSL2, FOXN3, FYCO1, GAMT, GMPR2, GPR15LG, H4C16, HACD4, HAUS8, HEYL, HINT3, HMGXB4, HMX2, HNRNPA3, HNRNPH3, HSD17B14, HSH2D, IL20, IL37, IL7, JAGN1, KCNIP3, KCTD12, KLK4, KPNA2, KRT7, KRTAP19-1, LCA5L, LCE1F, LIN7C, LRRC37B, LRSAM1, MAB21L3, MALL, MAP2, MAP3K9, MBL2, MED8, MEOX1, MEX3B, MOB3A, MRFAP1, MRPL46, MTF1, MYCN, MYLK, MYO15B, NACC1, NAP1L1, NCKAP5, NEK1, NEK4, NIPSNAP3A, NR2C2, NTSR2, NUSAP1, OR8B4, ORC1, PASD1, PCSK5, PDE7A, PFKFB2, PGAP1, PGR, PHOSPHO2, PIEZO1, PIGL, PIK3CD, PLD5, PLK3, PNKP, POLE, POLR3E, POP4, PRCC, PRL, PROZ, PSD4, PSMD10, RACGAP1, RAD51D, RALGPS1, RALGPS2, RANBP2, RASSF5, RBMS1, RDH16, SAFB, SAR1A, SARNP, SDC2, SLC31A1, SMARCD2, SOCS4, SOX15, SPCS1, SPMAP2, SPTSSB, SSTR3, STX8, SULT2A1, SUPT6H, TASOR2, TBC1D22A, TECR, TGFBRAP1, THEMIS2, TNFRSF13B, TRIM35, UGT2B11, USP21, UST, VKORC1L1, VPS39, VSIG2, WASF3, WFDC10B, ZBTB41, ZHX2, ZNF322, ZNF341, ZNF526, ZNF75D, ZNF771

Column: 1471-2164-14-110-S3.xls-Contextual_Gene_Set_TCGA-GBM-IRF6
Caption: to immune systems, as the 10 most statistically significant annotations are listed in Table **3**  Additional file 3supplementary_data.xls, 3406K  Click here for file
Genes (164): ADAMTS1, ADGRL1, AIMP1, AK8, ALDH6A1, AP1M2, ARHGAP26, ARHGEF12, ARHGEF18, ARVCF, ASB8, ATG2A, ATXN2L, BACH2, BEND7, BFSP2, BIRC6, BLOC1S6, BPNT1, BRSK2, BSND, C1GALT1C1, C1orf210, C2CD4B, C3orf62, CACTIN, CALCR, CCNE2, CD209, CDK2, CENPK, CFAP161, CLCA1, COMMD1, COX7B, CPA6, CRYBG2, CSK, CUL4B, DAB1, DBF4, DDIT4L, DHX58, DIP2B, DZIP3, EFCAB11, EFHC1, EN2, EPN1, EVX1, FAH, FAS, FBXL3, FOSL2, FOXB1, FOXK1, GDAP1L1, GH2, GJB1, GNG10, GNPDA1, GP1BB, GPR42, GRIK3, HACD4, HNRNPA1, IL37, IPMK, IRAK3, IYD, KDF1, KDM6B, KIAA1586, KIF2C, KLF4, KLHL23, KLK11, KLRC2, KRT7, LMNB2, LTBR, LY6G6C, MASP2, MBOAT2, MCRS1, MDH2, MDN1, MED16, MED21, MED31, MKRN3, MPEG1, MPV17, MRFAP1, MTF1, MYCBPAP, MYH14, N4BP1, NANOGP8, NCAPH, NDUFB7, NKTR, OLR1, OR10A7, OR1B1, OSTF1, OXER1, P2RX1, PAFAH1B3, PANX1, PCDHGB3, PDILT, PLRG1, PYGO2, RACGAP1, RAD23A, RASL11A, RCAN3, RDH16, RHAG, RTKN2, SAFB, SCAF8, SLC25A24, SLC2A4RG, SLC35A1, SMARCC2, SNAPC3, SSB, SSX2, ST8SIA2, STYXL1, SUGP1, TAS2R16, TAS2R4, TASOR2, TET2, TEX10, THEM5, THUMPD1, TM4SF5, TMCC3, TMEM119, TMEM184A, TMEM40, TMEM43, TMEM45A, TMPRSS13, TMPRSS4, TNKS2, TOR1A, TRIM33, TUG1, UBE2Q2, UTP11, VASN, VPS39, WFDC2, ZDHHC2, ZFP37, ZFR, ZMAT1, ZNF33B, ZNF507

Column: 1471-2164-14-110-S3.xls-Contextual_Gene_Set_TCGA-GBM-SMPDL3B
Caption: to immune systems, as the 10 most statistically significant annotations are listed in Table **3**  Additional file 3supplementary_data.xls, 3406K  Click here for file
Genes (159): ABHD5, ACOT9, ADGRE1, ADGRL1, ALS2CL, ANKRD13B, AP1M1, ARHGAP5, ATP6V1G2, AZU1, BBC3, BCL7A, BRD7, BRMS1L, BSDC1, BUB1, C18orf32, C1GALT1C1, C20orf204, CAB39, CALML5, CASR, CCAR1, CCAR2, CDAN1, CDC25C, CDT1, CENATAC, CEP97, CLPTM1L, COMMD1, COMMD8, CSTF3, DDC, DDIT4L, DGKD, DHX40, DIRAS3, DOLK, DUSP8, E2F2, EEF2, EIF4E, EPC2, EPGN, EPN2, FAM120C, FAM3B, FAM89A, FKBP10, FNDC3B, FOSL2, FRYL, GALNT13, GDPD3, GFAP, GJA1, GJA9, GLYATL1, GRPEL2, HNRNPH2, IL36R, ITCH, ITPK1, KCNG3, KCTD19, KIF22, KLF16, KLK4, KRT4, KRTAP2-4, LAMC3, LCE2C, LRCH3, LTB4R2, LY6K, MAGEA4, MAP10, MASP2, MECOM, MGAT4C, MKI67, MLLT1, MROH6, MTFR2, MTG1, MUC5B, MYCN, MYL1, MYL5, MYO1C, NAT14, NCAPH, NDRG1, NDUFAF6, OLFML2B, OR5B3, PCDHGA7, PCDHGB3, PCSK5, PDZRN4, PHF21A, PICK1, PJA2, PKN1, PLG, POGZ, PPARG, PPP5C, PRDM15, PROKR1, PRPS2, PRR27, PRSS22, PSMD10, PTK6, QRICH2, RAB38, RAB3C, RAB4B, RAD54L, RASL11A, RBMS1, RCAN3, RNF14, RNF151, RTKN2, SCNN1A, SDR42E1, SECISBP2, SERPINA11, SH2D3A, SH3BGR, SOCS4, SPAST, STOM, STXBP3, TACR2, TAL1, TCEA3, TFB2M, THG1L, TM2D2, TMEM101, TMEM175, TMEM40, TMEM45A, TMPRSS4, TMPRSS6, TSSK1B, TULP2, UBA6, UGT2B10, WFDC8, ZCCHC9, ZNF407, ZNF486, ZNF621, ZSWIM3

Column: 1471-2164-14-110-S3.xls-Contextual_Gene_Set_TCGA-GBM-C14orf68
Caption: to immune systems, as the 10 most statistically significant annotations are listed in Table **3**  Additional file 3supplementary_data.xls, 3406K  Click here for file
Genes (151): AARS2, ABCC8, ACADS, ACBD5, ACOT9, ACTR2, ADARB2, ADGRA2, ADGRL1, AGA, AKR1D1, AMMECR1L, ANKRD36, AP1M2, APOA4, APOF, ATRN, BLOC1S6, BOLA1, BRMS1L, BRWD1, C18orf54, C1orf210, C6orf141, CCDC124, CCDC85A, CDC25C, CEP85L, CIDEB, CLDN3, CPEB3, CPO, CSNK1E, CSTF3, CYP24A1, CYP2A7, CYSLTR1, DHX57, DNAJB4, DSG3, EEF2, EPS8L2, ESCO2, FAIM, FAM186B, FKBP10, FOXD3, FOXS1, GAPDH, GINS2, GPR153, GRIN2D, HDAC2, HOGA1, IFT56, IGSF6, IL13RA1, IPO7, IRF4, ITPK1, KCNT2, KCTD12, KDF1, KIF22, KIR3DL2, KLHL20, KLHL23, KRT4, KRT7, LHFPL3, LPAR3, MALT1, MAN2A1, MAPK10, MARCKSL1, MASP2, MED21, MFSD8, MICOS13, MPG, MRPS12, MSS51, MST1R, MT1G, MT1X, MYCN, NDUFA2, NLRP5, OPA3, PACSIN3, PASD1, PELO, PHF7, PML, POLR2C, POLR3E, POP4, PPID, PRDX6, PRR15L, PRSS21, PSD4, PSMD10, PTPN1, PURG, RAB1A, RBMS1, RCAN3, RCN2, RGS12, RNF151, RNF26, RPUSD2, RTKN2, SART1, SBK1, SCAF8, SERPINA11, SIGLEC8, SLC19A1, SLC25A31, SLC5A10, SMARCC2, SOX6, SPMAP2, SRPK1, STK11, STYX, SUPT6H, SWAP70, TBXT, TDRD12, TEX264, THUMPD1, TM9SF2, TMEM14B, TRMT112, TRPC4AP, TTC5, TYR, UBE2S, UBE2T, VAC14, VPS26C, WFDC10B, WFDC8, WNT9A, XCR1, YWHAE, ZNF438, ZNF638

Column: 1471-2164-14-110-S3.xls-Contextual_Gene_Set_TCGA-GBM-C19orf21
Caption: to immune systems, as the 10 most statistically significant annotations are listed in Table **3**  Additional file 3supplementary_data.xls, 3406K  Click here for file
Genes (149): ABHD2, ACSBG2, ADAM19, ADGRL1, ADH6, ALDH2, AMER2, AMN, ARK2C, ARSK, B3GALNT1, BCAM, BCL2L15, BFSP2, BPTF, BSND, C22orf15, CACNG6, CAPN6, CCAR2, CCDC38, CCDC57, CD3E, CDAN1, CDK19, CEACAM19, CFAP20, CHCHD2, CKS2, CLDN17, CLEC4M, CXCL14, DAP, DCK, DMRT3, DNMT3L, DOCK10, DTWD2, EEF2, EPM2A, ERCC8, EVX1, FAM9C, FANCI, FCHSD1, FKBP10, FOXN3, FRYL, G6PC1, GMPR2, GNG10, GOLT1A, GON7, GPAA1, GPR132, GPR87, GRAMD1A, GTF2F2, HAO1, HOXD12, HTATSF1, IER5, INF2, ITIH3, KGD4, KIF22, KLHL23, LDHAL6B, MAPK14, MCM3, MED13L, MEX3B, MFAP4, MKI67, MMGT1, MT1G, MTRES1, MYO15B, NACAD, NARF, NCAPH, NCOR2, NFAM1, NPBWR2, NPFFR2, NR0B2, NTHL1, OLR1, OR13A1, OR5M11, ORC5, PABPC1, PARD3, PCSK5, PFAS, PGBD1, PLPP1, POP4, PPIA, PRC1, PRDM7, PRSS38, PTK6, PTPN1, R3HDM4, RAB40A, RALGPS1, RANBP10, RBBP7, RDH16, RFC4, RFNG, RHOBTB1, SACS, SBK1, SDC4, SEMA4D, SEZ6L, SLC13A3, SLC4A7, SLC7A14, SMG1, SPATS1, SPIN3, SPR, SRPK2, STARD7, STRN4, TBCB, TBCCD1, THAP9, THG1L, TMC8, TMCO6, TMEM132B, TMPRSS3, TPGS1, TPM4, TSSK4, TTC9B, TYR, UBE2NL, UNC50, USP44, VWA7, WDR53, ZFAND2A, ZNF33A, ZNF703

Column: 1471-2164-14-110-S3.xls-Contextual_Gene_Set_TCGA-GBM-TFAP2C
Caption: to immune systems, as the 10 most statistically significant annotations are listed in Table **3**  Additional file 3supplementary_data.xls, 3406K  Click here for file
Genes (138): ABCC8, ACOX2, ADM2, AGL, ANAPC13, ANKRD44, AP4S1, APOA4, ARHGAP5, ARHGEF2, ARL5B, ATRN, B3GNT3, BCKDK, BRD3, BRD7, BRI3, C2CD4B, CABP5, CCDC51, CCT8L2, CD7, CDC25C, CENPA, CENPN, CERS4, CGA, CILK1, CPEB3, CPN1, CTAGE4, DCK, DDX50, DEDD, DEPDC7, DNMT3L, DPPA5, DRC10, EIF1AY, ESRRB, EXOC5, FABP5, FBXO8, FGF10, GABBR1, GALNS, GALNT13, GALR2, GPR150, GPR87, GSTA5, HFE, HMG20B, HNRNPA1, HOXD1, IFT22, IL23R, INTS6L, JAK2, JCAD, KDM6B, KLK3, KLRB1, KLRC3, LHCGR, MAP2, MAP4K5, MEX3B, MKI67, MPL, MRPL35, MRPL4, MSANTD3, MSL1, MUC16, NDOR1, NDUFA12, NECTIN1, NEK1, NIPA2, OAZ3, OR52D1, PAFAH1B3, PAK4, PANX1, PMAIP1, PMS1, PNPLA5, PPARG, PRC1, PROKR1, PSD4, PSMA6, PSMC5, QRICH2, RAB25, RARS1, REN, RHOV, RMDN2, RNF26, RNF34, SCLY, SCRT1, SETX, SF3A1, SFSWAP, SH2B1, SIRPB2, SLC12A7, SLC25A24, SLC39A3, SLC49A3, SMG1, SPIRE2, SRMS, TANGO6, TBCB, TMEM120A, TNFRSF10A, TOMM40, TRAPPC5, TRIM2, TSHR, U2AF1L4, UBQLN4, UFC1, USPL1, WDR53, WNT11, XRCC2, ZC3H18, ZGPAT, ZNF461, ZNF503, ZNF532, ZNF574, ZSWIM8

Column: 1471-2164-14-110-S3.xls-Contextual_Gene_Set_TCGA-GBM-BSND
Caption: to immune systems, as the 10 most statistically significant annotations are listed in Table **3**  Additional file 3supplementary_data.xls, 3406K  Click here for file
Genes (135): ACTR2, ADCY9, ADGRA1, ARPC3, ASPSCR1, B3GALT1, B3GNT3, BAD, BTBD7, BTD, C12orf42, CASC3, CBLC, CDH22, CENPA, CENPN, CEP44, CETN2, CFAP161, CIDEB, CNIH1, CPSF3, CRLF3, CYP2S1, DAZ2, DBN1, DDIT4L, DRC1, DROSHA, DUSP8, DYNLT5, ECHDC1, EEF1A2, EEF1E1, ENPEP, EP300, F2RL1, FBXL8, FH, FOXS1, GGT7, GINS4, GIPC1, GPX4, GRAMD1C, HAGH, HELZ, HMG20B, HR, IL37, IQGAP1, KCNQ2, KDM1A, KIF13A, KLF16, KRTAP5-9, LAD1, LEMD3, LONP1, LRP6, MAGEB1, MAN2C1, MAP10, MED13L, MRFAP1, MRPS15, MSMB, NAT1, NAV1, NCOA6, NFAM1, NR0B2, NUDT16L1, OR4P4, OR52H1, OTOR, PDPK1, PIEZO1, PLPP1, POGLUT3, POTEB, POU2AF1, PPARG, PRAC1, PRL, PSMC6, PTCH1, PTGDR2, PTGFRN, PTPRS, PTRH2, RABGGTB, RASGEF1A, RCHY1, RFX2, RGL3, RNGTT, RNPEP, RUNX2, SART1, SCUBE1, SH2D3A, SH3BP5L, SLC2A2, SLC36A3, SLC5A10, SLC7A14, SMG1, SPACA4, SPTLC2, SRSF7, SSPN, TASOR2, TFAP2C, TJP3, TMEM147, TMEM18, TMEM184A, TMEM40, TUBGCP6, UBE2F, UBXN10, UPK3B, UROD, USF2, VEGFB, VSIG2, WDR75, WIPF1, WNT3, ZFP37, ZNF34, ZNF619, ZNF703, ZNF750

Column: 1471-2164-14-110-S3.xls-Contextual_Gene_Set_TCGA-GBM-FAM26A
Caption: to immune systems, as the 10 most statistically significant annotations are listed in Table **3**  Additional file 3supplementary_data.xls, 3406K  Click here for file
Genes (136): ACOT6, ADGRL1, ADRM1, ARMC12, ARVCF, ATOH1, BCAM, BRINP2, BRSK2, BSND, BUB1, C5orf15, CACNA1E, CAPN11, CAST, CATSPER1, CBLN3, CD1C, CENPN, CEP85, COMMD1, CORO1B, CTCFL, CTSG, CTTNBP2NL, CYP24A1, DCAKD, DDX27, DMD, DPH5, DPPA2, DSC1, DYNC2LI1, DZIP3, E2F3, ENOPH1, ERG28, ESCO2, EVX1, FAM241A, GALNT13, GCSAML, GDF6, GMPR2, GPR173, H2BC21, HABP2, HACD4, HMGB4, IL2RG, IMPDH1, ITGB1BP1, KIR3DL2, KLF17, KRT17, KRT18, KRTAP13-4, LAD1, LGI4, LRAT, LRP6, LY6G6C, LYZL6, MAB21L1, MACROD1, MAGI1, MAN2A1, MBIP, MEGF8, MLLT1, MMP24, MRPL4, MTRES1, NAAA, NANOGP8, NPAP1, NPBWR2, OGFRL1, OR51D1, PABPC5, PGLYRP2, PHF12, PMP22, PPARD, PPARG, PPP1R16B, PRODH2, PROZ, PSD4, QRSL1, RAB25, RALGAPA2, RANBP10, RANBP17, RARS1, REG1B, RHAG, ROPN1, S100G, SCNN1D, SEC16A, SECISBP2, SH2D3A, SMARCC2, SNRNP40, SPATA2L, SPIN4, SPMIP3, SPR, SRM, TBCB, TBXT, TMEM182, TMEM26, TNF, TNFRSF11A, TPM4, TRIP12, TSC22D1, TSPYL4, TTC21A, TYRP1, UNC93A, VAV3, VIPR2, VPS29, WDFY1, WRNIP1, XCL1, XPO6, ZMAT1, ZNF341, ZNF414, ZNF584, ZNF594, ZNF746
